Gene lists read by software from the paper's tables and supplementary files (Rummagene). Names were converted to human gene symbols, whatever the organism studied; row order is not kept.

Genes (6): MAP1LC3B, ATG7, GAPDH, ADIPOR2, ADIPOR1, ATG5
Column: v1.xml-TABLE_2-Gene

Paper: PMC13521604
